Paper: PMC12103878
Gene lists read by software from the paper's tables and supplementary files (Rummagene). Names were converted to human gene symbols, whatever the organism studied; row order is not kept.

Column: nihms-2079734.nxml-Table_1-RGS
Genes (9): RGS1 RGS10 RGS12 RGS2 RGS3 RGS4 RGS5 RGS6 RGS7
